Source: Rummagene, which extracts columns of genes from supplementary tables. Genes are given as human symbols even where the study used another organism, and not in the table's order.

Genes (25): CGN, CSK, CTNNA1, CTNNB1, F11R, FKBP1A, PARD3, PARD6A, PECAM1, PRKCZ, PTK2, PXN, RHOA, RPS27A, SLC27A5, SLCO1A2, SLCO3A1, SLCO4A1, SLCO4C1, SMURF1, TGFB1, TGFBR1, TGFBR2, UBA52, VCL
Column: fimmu-11-563473.nxml--Source_Pathway
Caption: magnitude of difference or biological relevance, by quantitative reverse transcriptase-polymerase chain reaction (qPCR) ( **Table 3**)  Validation of bronchopulmonary dysplasia (BPD) markersUSP15SOD2ITCHAHRPSME4**STAT1GFI1KLF9*DLG5*ZNF44*NEAT1

Paper: PMC7859626
